Paper: PMC5503456
Gene lists read by software from the paper's tables and supplementary files (Rummagene). Names were converted to human gene symbols, whatever the organism studied; row order is not kept.

Column: supp_3.4.e163_Table_e-1.xlsx-Strong_segregation_support-Unnamed_0
Caption: Data Supplement
Genes (12): CHRNA2, CHRNA4, CHRNB2, DEPDC5, GABRG2, KCNQ2, KCNQ3, LGI1, SCN1A, SCN1B, SCN2A, SLC2A1

Column: supp_3.4.e163_Table_e-1.xlsx-Weak_segregation_support-Unnamed_0
Caption: Data Supplement
Genes (8): CHRNB2, DEPDC5, KCNQ2, KCNQ3, LGI1, SCN1A, SCN2A, SLC2A1

Column: supp_3.4.e163_Table_e-1.xlsx-Other_neurological_disorders-Unnamed_0
Caption: Data Supplement
Genes (10): APP, ATP1A2, CACNA1A, GRN, MAPT, NOTCH3, PSEN1, PSEN2, SCN1A, TARDBP
